Paper: PMC8226878
Gene lists read by software from the paper's tables and supplementary files (Rummagene). Names were converted to human gene symbols, whatever the organism studied; row order is not kept.

Column: cancers-13-02889.nxml--Gene_Symbol
Caption: instructions from the SensiFASTTM cDNA Synthesis kit (Bioline). The cDNA and targeted gene primers (**Table 1**)  The primer sequences of targeted genesEpCAMSNAI2SNAI1VIMZEB1TWIST1L32CD24CD44CDH1CDH2
Genes (10): CD24, CD44, CDH1, CDH2, RPL32, SNAI1, SNAI2, TWIST1, VIM, ZEB1
